Paper: PMC2789695
Source: Rummagene, which extracts columns of genes from supplementary tables. Genes are given as human symbols even where the study used another organism, and not in the table's order.

Column: bbi-2007-063.nxml--Gene_symbol
Caption: the association of known risk factors with ICA stenosis. The results are summarized in **Table 3**  Summary of SNPs among healthy controls and patients with ICA stenosisR-A systemAGTAGTR1NOS3Cytokines and adhesion moleculesCCR2Growth factorHGFSM22-1Coagulation-fibrinolysisMTHFRPAI1
Genes (7): AGT, AGTR1, CCR2, HGF, MTHFR, NOS3, SERPINE1
